Gene lists read by software from the paper's tables and supplementary files (Rummagene). Names were converted to human gene symbols, whatever the organism studied; row order is not kept.

Genes (7): ARG1 DHPS DOHH ODC1 SAT1 SMS SRM
Column: 41467_2022_32788_MOESM13_ESM.xlsx-Fig_S1-Unnamed_0

Paper: PMC9440896
